Paper: PMC8986532
Gene lists read by software from the paper's tables and supplementary files (Rummagene). Names were converted to human gene symbols, whatever the organism studied; row order is not kept.

Column: 41559_2022_1679_MOESM4_ESM.xls-Sup_Table_8_CpG_site_annotation-Unnamed_3
Caption: CpG-site annotations and detailed enrichment results are available in the supplementary material (Supplementary Tables **8–10**)  Supplementary Tables 1–10
Genes (1772): AATF, ABCC5, ABI1, ABI2, ABTB3, ACACA, ACBD6, ACIN1, ACSF3, ACSL6, ACVR1B, ACVR2A, ACVR2B, ACVRL1, ADAM28, ADAMTS3, ADAMTS5, ADAMTS6, ADAMTSL1, ADCY2, ADCY6, ADD1, ADGRB2, ADGRB3, ADGRL2, ADGRL3, ADGRV1, ADK, ADRA1B, ADRB1, ADSL, AEBP2, AFF2, AGAP1, AGBL4, AGBL5, AHDC1, AJAP1, AK8, AKAP6, AKT3, ALX1, AMBRA1, AMER2, ANAPC5, ANK2, ANK3, ANKFN1, ANKRD52, ANKS1B, ANO4, ANTXR2, ANXA6, AP1G1, AP1G2, AP1S2, APBA1, APBB2, APC, APEH, APH1A, APOB, APP, AR, ARAP3, ARB2A, ARGLU1, ARHGAP15, ARHGAP21, ARHGAP36, ARHGAP44, ARHGEF12, ARID1A, ARID1B, ARID4B, ARID5B, ARIH1, ARK2C, ARL14EP, ARL15, ARMC8, ARPP21, ARRDC3, ARX, ASB18, ASIC1, ASIC2, ASIC4, ASXL1, ASXL3, ATG9A, ATOH8, ATOSB, ATP11B, ATP2B1, ATP2B2, ATP5MC2, ATP6V1G3, ATP9B, ATRNL1, ATXN1, ATXN2, ATXN7, ATXN7L1, ATXN7L3, AUTS2, B3GALT6, BACH2, BAG6, BAHCC1, BARHL2, BARX1, BASP1, BAZ2A, BCAS3, BCL11A, BCL11B, BCL2, BCL2L1, BCL6, BCL6B, BCL9L, BCLAF3, BCOR, BCORL1, BDNF, BEGAIN, BHLHE22, BICD1, BIN1, BIN3, BLCAP, BLTP1, BMP4, BMPR1B, BMX, BNC2, BOLA3, BPTF, BRD7, BRINP1, BRINP3, BRPF1, BRPF3, BRSK2, BRWD3, BSN, BSX, BTBD3, BTRC, BUB3, BUD13, C1QL3, C2CD5, CAB39, CACHD1, CACNA1A, CACNA1C, CACNA1D, CACNA1E, CACNA1G, CACNA1I, CACNA2D1, CACNA2D2, CACNA2D3, CACNB1, CACNB4, CACNG2, CACNG4, CADM1, CADM2, CADM3, CADPS, CADPS2, CALB2, CALCOCO1, CAMK2A, CAMK2D, CAMK2G, CAMK2N1, CAMK2N2, CAMKMT, CAMKV, CAMTA1, CAPRIN1, CARD11, CARM1, CASK, CASZ1, CAV1, CBFA2T2, CBFA2T3, CBLN1, CBX8, CCAR1, CCDC136, CCDC160, CCDC171, CCDC178, CCDC33, CCDC34, CCDC39, CCDC85A, CCN2, CCN3, CCNH, CCSER2, CD248, CD40LG, CDC42BPA, CDC73, CDCA7L, CDH13, CDH19, CDH2, CDH22, CDH23, CDH6, CDH7, CDH8, CDIN1, CDK5R2, CDK5RAP3, CDK6, CDKN1C, CDKN2C, CDKN3, CDX2, CELF1, CELF2, CELF4, CELF6, CELSR1, CEP164, CEP76, CETN3, CHAMP1, CHCHD3, CHD3, CHD4, CHD5, CHD7, CHEK1, CHIC2, CHN1, CHRDL1, CHSY3, CHTOP, CIC, CIT, CITED1, CLCF1, CLCN1, CLCN2, CLDN5, CLINT1, CLK2, CLMN, CLPTM1, CLSTN2, CLSTN3, CLTA, CLTC, CLVS1, CLYBL, CMTM5, CNKSR2, CNKSR3, CNNM4, CNOT1, CNOT2, CNOT3, CNOT6, CNOT6L, CNOT9, CNR1, CNTFR, CNTLN, COL27A1, COL4A5, COL5A2, COL9A2, COPA, COPB2, COXFA4, COXFA4L2, CPEB3, CPSF2, CPSF7, CREBBP, CREBRF, CREBZF, CRYBA2, CSMD2, CSMD3, CSNK1A1, CSNK1D, CSNK1G1, CSNK2A1, CSNK2A2, CTNNA1, CTNNA2, CTNNA3, CTNNB1, CTNNBL1, CTNND1, CTNND2, CUX1, CUX2, CXXC4, CXXC5, CYLD, CYRIA, DAB1, DAB2, DAB2IP, DACH1, DAZAP1, DBX1, DCC, DCDC1, DCHS1, DCLK1, DCN, DDHD2, DDIT4, DDR1, DDR2, DDX17, DDX39B, DDX3X, DDX6, DEDD, DENND1A, DENND1B, DENND4C, DGAT1, DGCR8, DGKB, DGKH, DGKI, DHDDS, DHX15, DHX35, DHX40, DIAPH3, DIO3, DIP2B, DKK1, DKK2, DLG1, DLG2, DLG3, DLG4, DLGAP1, DLGAP3, DLGAP4, DLK1, DLL1, DLL4, DLX1, DLX5, DLX6, DMAC1, DMBX1, DMD, DMPK, DMRTA2, DNAH11, DNAJB5, DNAJC22, DNM1, DOCK2, DOCK3, DOCK7, DOK5, DPH6, DPP4, DPYD, DRD2, DRGX, DSCAM, DSCAML1, DST, DTNA, DTX1, DTX3, DUOXA1, DUSP6, DYNC1I1, DYNLRB2, E2F3, EBF1, EBF2, EBF3, EDNRA, EEF1E1, EEF2KMT, EFEMP1, EFNA3, EFNA5, EFNB1, EGR2, EGR3, EHBP1, EHD3, EHMT2, EIF3D, EIF3H, EIF4A2, EIF4B, EIF4EBP3, EIF4G1, EIF4G2, EIF5A, ELAVL1, ELAVL2, ELAVL3, ELAVL4, ELF4, ELK3, ELP4, EMC4, EML2, EMX1, EMX2, EN1, EN2, ENPP2, EPB41L1, EPB41L4B, EPHA3, EPHA4, EPHA5, EPHA7, EPHB2, EPOP, EPS15, ERBB4, ERFL, ERI3, ESM1, ESRRA, ESRRB, ESRRG, ESYT1, ETAA1, ETS1, ETV1, ETV5, EVA1C, EVL, EVX1, EVX2, EWSR1, EXOC5, EXOC6B, EXT1, EYA1, FAF1, FAM120A, FAM120B, FAM180A, FAM193B, FAM199X, FAM222B, FAM241A, FAM78B, FAM8A1, FANCI, FANCL, FAP, FAR1, FAT3, FBLN1, FBXL20, FBXL5, FBXL7, FBXO33, FBXO9, FBXW11, FBXW7, FCHSD2, FECH, FERMT1, FERMT2, FEV, FEZF1, FEZF2, FGA, FGD4, FGF12, FGF14, FGF18, FGF6, FGF8, FGFR1, FGFR2, FGR, FHIP1B, FHIT, FHL1, FIGN, FILIP1, FKBP5, FLNC, FLOT1, FLOT2, FMN1, FMNL2, FMR1, FNBP1L, FNDC3B, FOSB, FOXA1, FOXA2, FOXB1, FOXB2, FOXC1, FOXD1, FOXD2, FOXD3, FOXF2, FOXG1, FOXN3, FOXO4, FOXO6, FOXP1, FOXP2, FOXP4, FOXQ1, FRMD3, FRS2, FTO, FXR1, FYN, FZD1, FZD2, FZD3, FZD7, GABRA1, GABRA4, GABRB2, GABRB3, GABRE, GADD45A, GAL3ST4, GALNT13, GALNT16, GALNT5, GALNTL6, GAREM2, GAS1, GATA3, GBF1, GBX2, GCG, GDF11, GDF6, GDNF, GET1, GFRA1, GFRA2, GK2, GLCCI1, GLI3, GLIS1, GLRA1, GLRA2, GLS2, GLYCTK, GLYR1, GMDS, GNB2, GPATCH2L, GPATCH8, GPC3, GPC4, GPC6, GPM6A, GPR61, GPR62, GPR68, GPR85, GRAMD1B, GRB14, GREM1, GRHL2, GRIA1, GRIA2, GRIA3, GRIA4, GRID1, GRID2, GRIK1, GRIK2, GRIK3, GRIN1, GRIN2A, GRIN2B, GRIN3A, GRIP1, GRK2, GRM4, GRM7, GRM8, GRPR, GSC, GSE1, GSX1, GSX2, GUCY2D, HABP2, HAND1, HAND2, HAPLN1, HARS1, HAS2, HAT1, HCFC1, HCN1, HDAC4, HDAC7, HDAC9, HECTD1, HELT, HES1, HES5, HGF, HHEX, HHIP, HIBADH, HIC1, HIF1A, HIF1AN, HIPK1, HIPK3, HIVEP1, HIVEP3, HKDC1, HM13, HMBOX1, HMCN1, HMGXB4, HMX2, HMX3, HNRNPA1, HNRNPC, HNRNPD, HNRNPDL, HNRNPH1, HNRNPH3, HNRNPL, HNRNPLL, HNRNPM, HNRNPUL2, HOXA1, HOXA10, HOXA11, HOXA13, HOXA2, HOXA3, HOXA7, HOXA9, HOXB2, HOXB3, HOXB5, HOXB6, HOXB8, HOXB9, HOXC10, HOXC11, HOXC12, HOXC13, HOXC4, HOXC6, HOXC8, HOXC9, HOXD1, HOXD10, HOXD11, HOXD12, HOXD13, HOXD3, HOXD4, HOXD8, HOXD9, HPCA, HPCAL4, HPSE2, HS3ST1, HS3ST3A1, HS3ST5, HS6ST2, HS6ST3, HSD11B1, HSF4, HSPA2, HTATIP2, HTR1B, HTRA2, HUNK, HUWE1, IARS1, ICOS, ID4, IER5L, IFFO1, IFNGR1, IGF1, IGF1R, IGF2BP2, IGF2BP3, IGSF9B, IKZF1, IKZF4, IL18BP, IL1RAPL2, ILF3, ILK, IMMP2L, INHBA, INHBB, INO80D, INPP5J, INSC, INSM1, INSYN1, INTS2, INVS, IPO13, IQSEC2, IRF1, IRF5, IRS2, IRX1, IRX2, IRX3, IRX4, IRX5, IRX6, ISL1, ISL2, ISLR2, ITSN1, IWS1, JAG1, JARID2, JMJD1C, JPH3, JPH4, KALRN, KANK4, KANSL1, KATNIP, KAZN, KCNA2, KCNA4, KCNAB1, KCNC4, KCNG3, KCNH5, KCNH7, KCNH8, KCNIP1, KCNIP4, KCNJ10, KCNJ16, KCNJ3, KCNK10, KCNMA1, KCNN1, KCNN2, KCNQ5, KCNS1, KCNU1, KCTD1, KCTD15, KCTD2, KCTD3, KDM2A, KDM2B, KDM6A, KHDRBS1, KHDRBS3, KIAA0319L, KIAA0825, KIAA1217, KIF13B, KIF21B, KIF23, KIF5A, KIRREL1, KIRREL3, KIT, KLF3, KLF7, KLF9, KLHL14, KLHL29, KLHL5, KMT2B, KMT2D, KPNA1, KREMEN1, KY, LAMA3, LAMC2, LAMP2, LARP1, LBX1, LCOR, LDB2, LDB3, LEF1, LEP, LGI2, LGI3, LGR5, LGR6, LHFPL3, LHFPL4, LHX1, LHX2, LHX4, LHX5, LHX6, LHX8, LIN28B, LIN7A, LINGO1, LMO1, LMO3, LMO4, LMX1A, LMX1B, LNPK, LOXL1, LPP, LRBA, LRCH1, LRFN5, LRMDA, LRP1, LRP12, LRP1B, LRP4, LRRC18, LRRC41, LRRC4B, LRRC7, LRRIQ3, LRRTM1, LRRTM2, LRRTM4, LSAMP, LSM12, LTBP1, LTBP3, LURAP1L, LZTS2, MACF1, MACROD1, MACROD2, MAF, MAFA, MAFB, MAGED2, MAGEF1, MAGI1, MAGI2, MAML3, MAMLD1, MAP2K5, MAP3K1, MAP3K20, MAP4K4, MAP7, MAPKAP1, MAPKAPK5, MARCHF4, MARCHF6, MAT2B, MAX, MAZ, MBD5, MBD6, MBIP, MBNL1, MCM7, MCTP1, MCTP2, MDFIC2, MDGA2, MDM4, ME3, MECOM, MED12, MED13, MED14, MEF2C, MEF2D, MEGF11, MEIS1, MEIS2, MEN1, MEPCE, MET, METAP1D, MGMT, MICALL2, MID1IP1, MID2, MIDEAS, MIER1, MITF, MLLT3, MMP2, MN1, MNX1, MORC4, MOSMO, MPPED2, MRM1, MRPS22, MRPS9, MRRF, MSI2, MSL1, MSL3, MSMP, MSRB3, MSX1, MSX2, MTCL3, MTDH, MTX2, MVB12B, MVK, MXD1, MYB, MYCN, MYF5, MYF6, MYH10, MYL2, MYL6, MYO18A, MYO3B, MYOCD, MYOD1, MYOF, MYOT, MYT1, MZT1, NAA30, NALF1, NALF2, NANOS2, NAP1L1, NAV1, NAV2, NAV3, NBEA, NCAM1, NCDN, NCKAP1, NCOA2, NDFIP2, NDST4, NDUFAF2, NDUFS4, NEB, NEDD4L, NEFM, NEGR1, NELL1, NEUROD1, NEUROD2, NEUROD6, NEUROG2, NEUROG3, NF1, NFASC, NFATC3, NFE2L1, NFE2L3, NFIA, NFIB, NFIX, NFYC, NGF, NHEJ1, NHLH2, NHS, NHSL2, NIPBL, NKAIN2, NKX1-1, NKX1-2, NKX2-1, NKX2-2, NKX2-3, NKX2-5, NKX2-8, NKX3-2, NKX6-1, NLGN1, NLGN2, NLGN3, NLK, NOG, NOL4, NOL4L, NOS1AP, NOVA1, NPAS1, NPAS3, NPR2, NPSR1, NR2E1, NR2F1, NR2F2, NR2F6, NR4A2, NR4A3, NR5A1, NR5A2, NR6A1, NRAP, NRCAM, NRG1, NRG2, NRG3, NRIP1, NRN1, NRXN1, NRXN3, NSD3, NSMCE2, NSMF, NTM, NTN1, NTRK2, NTRK3, NUCKS1, NUMB, NUP160, NUP54, NXPH1, OGA, OGT, OLA1, OLFM1, OLIG3, OMA1, ONECUT1, ONECUT2, OPCML, OPHN1, OSBPL6, OSR1, OSR2, OTOF, OTP, OTUD7A, OTX1, OTX2, PABIR2, PAH, PAK3, PAK5, PALLD, PALMD, PAPOLA, PARD3, PARD3B, PARP11, PAX1, PAX2, PAX3, PAX5, PAX6, PAX7, PAX8, PAX9, PAXBP1, PBRM1, PBX1, PBX2, PBX3, PCBP1, PCBP2, PCCA, PCDH1, PCDH10, PCDH17, PCDH7, PCDH9, PCGF5, PCSK1, PCSK5, PCYT1B, PDE1B, PDE2A, PDE8B, PDGFC, PDLIM4, PDLIM7, PDSS2, PDZRN4, PEBP4, PELI1, PEX14, PEX2, PFKFB1, PHACTR2, PHC2, PHC3, PHF12, PHF14, PHF21A, PHLDB1, PHOX2B, PHYHIPL, PI15, PI4KB, PIK3C2B, PIK3R1, PINX1, PIPOX, PITPNM2, PITX2, PJA1, PKDCC, PKHD1, PKN2, PKNOX2, PKP4, PLAG1, PLAGL1, PLCB1, PLD3, PLD5, PLK2, PLPPR1, PLPPR3, PLPPR4, PLXNA4, PMFBP1, PNISR, POFUT1, POGZ, POLA1, POLL, POLR2M, POLR3B, POMC, POU2F1, POU3F1, POU3F3, POU4F1, POU4F2, POU4F3, POU6F1, POU6F2, PPARG, PPARGC1A, PPFIA2, PPP1R10, PPP1R1B, PPP1R21, PPP1R3A, PPP1R3F, PPP1R9A, PPP2R1B, PPP2R2B, PPP2R5E, PPP3CA, PPP3CB, PPP4R3A, PRDM12, PRDM13, PRDM16, PRDM2, PRDM6, PRDM8, PRIMA1, PRKAA2, PRKACB, PRKAR2A, PRKCE, PRKCG, PRKCH, PRKD1, PRKG1, PRKG2, PRL, PRLHR, PRMT8, PROX1, PRPF3, PRPH, PRPS1L1, PRRX1, PRUNE2, PSD2, PSMD7, PTBP2, PTCH1, PTCHD1, PTCHD4, PTDSS2, PTEN, PTF1A, PTPN13, PTPRA, PTPRD, PTPRF, PTPRG, PTPRM, PTPRN2, PTPRT, PTPRZ1, PUM1, PURA, PURG, PWWP2A, PXK, QTMAN, R3HCC1L, R3HDM1, R3HDM2, RAB10, RAB11A, RAB39B, RAC2, RAD51B, RAI1, RAI2, RALGAPA1, RALGAPA2, RANBP17, RAP1A, RAP2C, RAPGEF4, RAPGEFL1, RAPH1, RARA, RARB, RASGRF1, RBBP8, RBFOX1, RBFOX2, RBFOX3, RBM10, RBM15, RBM19, RBM27, RBM39, RBM45, RBM46, RBM5, RBMS1, RBMS3, RBMX, RBPMS, RC3H2, RCN1, REV3L, RGL1, RGS3, RGS6, RGS7BP, RGS8, RHBDF1, RHOB, RHOBTB1, RIC3, RIC8B, RIMKLB, RIMS1, RIMS2, RIN2, RIOK1, RMP64, RND3, RNF139, RNF19A, RNF220, RNF43, RNF44, ROBO1, ROBO2, ROBO3, RORB, RPS6KC1, RRAGC, RREB1, RRP15, RSRC1, RTL1, RTRAF, RUFY3, RUNDC3B, RUNX1, RUNX1T1, RUNX2, RUNX3, RWDD3, RXRA, S1PR3, SALL1, SALL2, SALL3, SALL4, SAMD12, SAMD4A, SAMD4B, SAP30L, SAT1, SATB1, SATB2, SBNO1, SCAMP3, SCN1A, SCN2A, SCN3A, SCN5A, SCN8A, SCN9A, SCRT2, SCUBE1, SDCCAG8, SDK2, SDSL, SEC63, SEM1, SEMA3A, SEMA3F, SEMA6D, SENP3, SEPTIN8, SETD1A, SETD2, SETD5, SEZ6, SF1, SF3B2, SFRP1, SFRP2, SGCZ, SGMS1, SH2D3C, SH3PXD2A, SHANK3, SHF, SHISA6, SHISA7, SHISA9, SHOX2, SHTN1, SIK3, SIM1, SIX1, SIX2, SIX3, SKAP1, SKAP2, SKIDA1, SKOR1, SKOR2, SLAIN2, SLC10A7, SLC12A1, SLC12A3, SLC12A5, SLC14A2, SLC15A5, SLC17A6, SLC1A3, SLC24A2, SLC25A13, SLC25A21, SLC25A27, SLC25A36, SLC26A9, SLC2A12, SLC32A1, SLC35D1, SLC35D3, SLC35E3, SLC35F3, SLC35F4, SLC4A10, SLC4A3, SLC4A7, SLC6A5, SLC6A8, SLC6A9, SLC7A11, SLC8A1, SLC9A1, SLC9A9, SLCO1C1, SLF2, SLIT1, SLIT2, SLIT3, SLITRK1, SLITRK2, SLITRK3, SLITRK4, SLITRK5, SMAD6, SMAD7, SMARCA2, SMARCA4, SMARCB1, SMARCC2, SMARCD3, SMC1A, SMC4, SMG1, SMG6, SMG7, SMOX, SMPD3, SMYD3, SNAP25, SNCB, SND1, SNRNP70, SNRPA1, SNTA1, SNX1, SNX10, SNX17, SNX19, SNX7, SOBP, SON, SORBS1, SORBS2, SORCS1, SORCS3, SORL1, SOSTDC1, SOX1, SOX14, SOX2, SOX21, SOX4, SOX5, SOX6, SOX9, SP3, SP4, SP5, SP6, SP8, SP9, SPAG17, SPARC, SPATA17, SPEG, SPEN, SPI1, SPRED1, SPRED2, SPRED3, SPRY2, SPTBN1, SRCAP, SRCIN1, SRF, SRGAP1, SRP14, SRPK1, SRRM1, SRRM2, SRSF11, SRSF3, SRSF4, SRSF5, SRSF6, SRSF7, SS18, SSBP2, SSBP3, SSPN, ST18, ST6GALNAC5, ST8SIA3, STAG2, STARD10, STARD8, STK3, STK38, STRADA, STRIP1, STRN4, STT3A, STX17, STXBP5L, STXBP6, SUFU, SUGCT, SUPT3H, SUSD4, SYN2, SYNGAP1, SYNPO, SYT1, SYT11, SYT7, SYT9, SZRD1, TAF1, TAF4, TANC1, TAOK1, TBC1D19, TBC1D5, TBCA, TBR1, TBX15, TBX18, TBX3, TBX4, TBX5, TCEANC2, TCERG1, TCF12, TCF4, TCF7, TCF7L1, TCF7L2, TDRKH, TEAD1, TENM2, TENM3, TENM4, TENT5A, TES, TET3, TEX10, TEX36, TFAP2A, TFAP2B, TFAP2C, TFAP2D, TFCP2L1, TGFBI, TGM3, THADA, THOC2, THSD4, TIAL1, TIFAB, TIPARP, TJP1, TLCD2, TLE1, TLE3, TLE4, TLK2, TLN1, TLN2, TLX1, TLX3, TM2D1, TMCO5A, TMED10, TMEFF2, TMEM114, TMEM121B, TMEM132E, TMEM164, TMEM174, TMEM178B, TMEM196, TMEM275, TNIK, TNMD, TNPO1, TNPO2, TNR, TNRC6A, TNRC6B, TNS1, TOX, TOX2, TOX3, TP63, TPBGL, TPM2, TPM3, TPRG1, TRA2B, TRABD2B, TRAF3, TRHDE, TRIM8, TRIM9, TRIO, TRIQK, TRPM3, TRPS1, TSC22D1, TSC22D2, TSHZ1, TSHZ2, TSHZ3, TSPAN12, TSPAN9, TTBK1, TTC28, TTC29, TTC32, TWIST1, TWIST2, TXNDC11, TXNRD2, TYW3, U2AF1, U2AF2, U2SURP, UBAP1, UBAP2L, UBE2E3, UBE2R2, UBE2Z, UBE3A, UBP1, UBR3, UBR4, UBR5, UBTF, UIMC1, UNC13A, UNC5A, UNC5D, UNC79, UNC80, UNCX, UPF2, URI1, USP19, USP35, USP5, USP7, USP9X, UTP11, VAC14, VAX1, VCAN, VCL, VCPIP1, VGLL3, VLDLR, VMP1, VPS13B, VPS13D, VPS37D, VPS52, VPS54, VRK1, VSIG8, VSTM2A, VSTM2L, VSX2, VTI1A, VWC2L, WAC, WASF2, WASF3, WDR20, WDR25, WDR26, WDR33, WDR7, WDTC1, WEE1, WLS, WNK1, WNK4, WNT1, WNT10A, WNT10B, WNT11, WNT5A, WNT7B, WSB1, WT1, WWOX, WWTR1, XBP1, XKR6, XPO7, XRN2, XYLB, YAF2, YLPM1, YPEL3, YTHDF1, YY1, ZBTB10, ZBTB16, ZBTB18, ZBTB20, ZBTB34, ZBTB38, ZBTB43, ZBTB44, ZBTB47, ZBTB7B, ZBTB8A, ZBTB9, ZC3H10, ZC3H3, ZC3H6, ZCCHC7, ZCWPW2, ZEB2, ZFHX2, ZFHX3, ZFHX4, ZFP36L2, ZFP64, ZFPM2, ZFR, ZHX2, ZIC1, ZIC2, ZIC3, ZIC4, ZIC5, ZMAT4, ZMIZ1, ZNF207, ZNF217, ZNF219, ZNF236, ZNF326, ZNF362, ZNF385A, ZNF385B, ZNF385D, ZNF407, ZNF423, ZNF462, ZNF503, ZNF513, ZNF521, ZNF536, ZNF608, ZNF609, ZNF618, ZNF692, ZNF703, ZNF710, ZNF711, ZNF740, ZNF771, ZNF804A, ZNF827, ZNF831, ZNRF1, ZNRF4, ZSWIM5, ZZZ3
